Paper: PMC9356019
Source: Rummagene, which extracts columns of genes from supplementary tables. Genes are given as human symbols even where the study used another organism, and not in the table's order.

Column: main.nxml--Target_gene
Caption: (2017). The primers used for PCR amplification of the ADH1C gene are listed in **Table 2**  Primer sequences designed for PCR-restriction fragment length polymorphism (PCR-RFLP) and quantitative real-time PCR (qPCR)ADH1C (PCR-RFLP)PAX7MYF5MYODMYOGMYF6PREF-1ZFP423PPARγFABP4ADH1C (qPCR)ALDH1A1GAPDHRPLP0RPS9
Genes (12): ADH1C, ALDH1A1, FABP4, GAPDH, MYF5, MYF6, MYOD1, MYOG, PAX7, RPLP0, RPS9, ZNF423

Column: mmc1.docx-0-Item
Caption: Multimedia component 1
Genes (5): FABP4, MYF5, MYOD1, MYOG, ZNF423
